Paper: PMC12222672
Source: Rummagene, which extracts columns of genes from supplementary tables. Genes are given as human symbols even where the study used another organism, and not in the table's order.

Column: 41420_2025_2559_MOESM1_ESM.docx-2-Gene
Genes (13): AXIN2, BBC3, CDKN1A, EOMES, FAS, GAPDH, ISL1, MESP1, MIXL1, NKX2-5, POU5F1, TBXT, TNNT2

Column: 41420_2025_2559_MOESM4_ESM.xlsx-proteinGroups-Gene_names
Genes (753): AAAS, AARS1, AASS, ABCD3, ABCE1, ABCF1, ABI1, ACSL3, ACTBL2, ACTG1, ACTN1, ACTN3, ACTR2, ACTR3, ADD2, ADD3, AFDN, AGRN, AIDA, AIF1L, AIMP2, ALDH18A1, ALG1, ALPL, AMOTL1, ANAPC1, ANK3, ANLN, AP2A1, AP2M1, AP2S1, APLP2, APP, ARF4, ARHGAP11A, ARHGAP21, ARHGAP23, ARHGEF11, ARHGEF2, ARHGEF40, ARL1, ARPC1B, ARPC2, ARPC3, ARPC5, ARPC5L, ASCC3, ASMTL, ATAD3A, ATP2A2, ATP6V0A2, ATP6V0D1, ATP6V1A, ATP6V1B2, ATP6V1C1, ATP6V1E1, ATP6V1G1, ATP6V1H, ATXN2L, AURKA, AURKB, BAG5, BAIAP2, BCLAF1, BRK1, C1QBP, C6orf132, CAD, CALD1, CAMK2D, CAMK2G, CAMKV, CAND1, CAND2, CAP1, CAPZA1, CAPZA2, CAPZB, CARMIL1, CASK, CAV1, CAVIN1, CCDC88C, CCT3, CCT4, CCT6A, CCT7, CCT8, CD2AP, CD59, CDC42, CDC42BPB, CDH1, CDH2, CDH3, CDH4, CENPF, CFL2, CGN, CGNL1, CHCHD3, CHMP4B, CIT, CKAP4, CKAP5, CLDN6, CLIC1, CLIC4, CLINT1, CLTA, CLTC, CLU, CNBP, CNN2, CNN3, CNOT1, CNOT12, CNOT2, CNOT9, CNP, CNTN1, COBL, COL18A1, COPA, COPB1, CORO2A, CORO2B, CPSF1, CRABP1, CRACD, CRKL, CROCC, CSE1L, CSNK2A2, CSRP1, CSRP2, CTBP2, CTNNA1, CTNNA2, CTNNB1, CTNND2, CTPS1, CTTNBP2NL, CUL3, CUL5, CYFIP1, CYP2S1, DBN1, DBNL, DCTN4, DDB1, DDX1, DDX17, DDX21, DDX41, DDX6, DENND2B, DHCR7, DHX15, DHX9, DIXDC1, DLG5, DNAJA2, DNAJB6, DNM2, DOCK6, DOCK7, DPM1, DPPA4, DPYSL3, DRG1, DSG2, DST, DYNC1H1, DYNLT1, DYRK1A, EEF1G, EEF2, EFHD2, EHD4, EIF2AK2, EIF2B1, EIF2B2, EIF2B3, EIF2B5, EIF2S2, EIF3B, EIF3D, EIF3E, EIF3I, EIF3M, EIF4A3, EIF4B, EIF4E, EIF5A, ELAVL1, ELOC, EMD, ENAH, ENO1, EPB41L2, EPB41L5, EPCAM, EPHA1, EPRS1, ERBB2, ERH, ERLIN1, ERLIN2, EWSR1, FADS2, FARP1, FASN, FAT1, FBLIM1, FBXO46, FDFT1, FERMT2, FGD4, FGF2, FGFR1, FHL1, FHOD1, FKBP8, FLAD1, FLII, FLNA, FLNC, FLOT1, FLOT2, FLT1, FNBP1L, FRAS1, FREM2, FSCN1, FTH1, FTL, FUS, FXR1, G3BP2, GART, GAS2L3, GFPT1, GFPT2, GIGYF2, GIPC1, GJA1, GLDC, GLG1, GMDS, GMPS, GNAI3, GNAO1, GNAQ, GNB1, GNB2, GNG12, GPC3, GPC4, GPI, GPX1, GPX4, GRB2, GSK3B, GTF2I, GTF3C4, GTPBP1, GULP1, H1-5, HADHA, HADHB, HCFC1, HDLBP, HELLS, HNRNPA0, HNRNPAB, HNRNPD, HNRNPF, HNRNPH1, HNRNPH3, HNRNPL, HOMER1, HSBP1, HSD17B12, HSD17B4, HSP90AB1, HSPA2, HSPD1, HSPG2, HSPH1, HYOU1, IGF1R, IGF2BP1, IGF2BP3, IGF2R, ILF2, ILF3, IMMT, IMPDH2, INF2, IPO4, IPO5, IPO7, IPO9, IQGAP1, IQGAP2, IST1, ITGA6, ITM2C, IWS1, JUP, KARS1, KCNN2, KCTD10, KDR, KEAP1, KHDRBS1, KIAA1217, KIAA1671, KIDINS220, KIF14, KIF21B, KIF23, KIF2A, KIF2C, KIRREL1, KLHL7, KPNA2, KPNB1, KRT18, KTN1, L1TD1, LACTB, LAMA1, LAMB2, LAMC1, LAMTOR1, LARP1, LARS1, LASP1, LBR, LCK, LIG3, LIMA1, LIN28A, LLGL1, LMNB1, LMNB2, LMO7, LPCAT1, LRCH1, LRCH3, LRCH4, LRRC47, LRRFIP1, LRRFIP2, LSM12, LSR, LUZP1, LYN, LZTS2, LZTS3, MAL2, MAP1B, MAP4, MARK3, MCM5, MCM7, MDH2, MFGE8, MGST3, MME, MMP2, MPDZ, MSH2, MTFR1, MTHFD1, MTHFD1L, MYADM, MYCBP2, MYH10, MYH14, MYH9, MYL6, MYL6B, MYLK, MYO18A, MYO1B, MYO1C, MYO1E, MYO5A, MYO5B, MYO5C, MYO6, N4BP3, NAP1L1, NASP, NAV1, NCAPD2, NCAPD3, NCAPG, NCAPG2, NCKAP1, NCKIPSD, NCOA4, NDE1, NEDD4L, NEFM, NES, NEXN, NID1, NMD3, NONO, NOS1AP, NOTCH3, NPEPPS, NPM1, NUCLEOLIN, NUFIP2, NUP153, NUP155, NUP160, NUP205, NUP93, NUP98, OPA1, OXA1L, PABPC4, PACSIN3, PAICS, PAK4, PARD3, PARP1, PBDC1, PCBP1, PCBP2, PCM1, PCMT1, PDIA6, PDLIM5, PDLIM7, PDZD11, PEAK1, PELO, PER1, PFAS, PFN1, PFN2, PGAM5, PHB2, PIK3C2A, PIP, PKP3, PKP4, PLEC, PLEKHA5, PLEKHA6, PLEKHA7, PLEKHG3, PLEKHG6, PLK1, PLPP3, PLS1, PLS3, PLXDC2, PODXL, POLD1, PPFIA1, PPL, PPP1CC, PPP1R12A, PPP1R12B, PPP1R12C, PPP1R9A, PPP1R9B, PPP2R1A, PPP2R2A, PPP6R3, PRDX1, PRKDC, PRORP, PRPF6, PRPF8, PRRC2A, PRRC2C, PSEN1, PSMA5, PSMA6, PSMB3, PSMB5, PSMC1, PSMC2, PSMC3, PSMC5, PSMD1, PSMD12, PSMD13, PSMD2, PSMD3, PSMD6, PTBP1, PTGES3, PTPN12, PTPN23, PTPRG, PXDN, RAB13, RAB34, RAB3GAP2, RAB5C, RACK1, RAI14, RAN, RANBP1, RANBP2, RARS1, RBM14, RBM18, RBM26, RBPMS, RCC2, RCN2, RFC3, RFC4, RFC5, RFLNB, RNF114, RNF25, RNF41, RPL10A, RPL11, RPL12, RPL13, RPL13A, RPL14, RPL15, RPL18, RPL18A, RPL19, RPL21, RPL23, RPL23A, RPL26, RPL27, RPL28, RPL29, RPL30, RPL31, RPL32, RPL35A, RPL37A, RPL38, RPL4, RPL5, RPL6, RPL8, RPL9, RPLP2, RPN1, RPN2, RPS11, RPS13, RPS16, RPS17, RPS18, RPS19, RPS20, RPS21, RPS25, RPS28, RPS29, RPS3, RPS3A, RPS4X, RPS5, RPS6, RPS7, RPS8, RPS9, RRAS2, RRBP1, RTCB, RTRAF, RUVBL1, SACK1G, SACM1L, SACS, SALL2, SAMM50, SCRIB, SDC2, SEC16A, SEC23B, SEC61A1, SEC61G, SEMA4C, SEMA6A, SEPTIN9, SF1, SF3B3, SFPQ, SFRP1, SFRP2, SH3BGRL2, SH3GL1, SH3PXD2B, SHROOM2, SHROOM3, SIPA1, SIPA1L1, SIPA1L3, SLC16A1, SLC25A1, SLC25A11, SLC25A13, SLC25A3, SLC25A4, SLC25A5, SLC25A6, SLC38A2, SLC39A14, SLC3A2, SLIRP, SLTM, SMARCE1, SMC2, SMC3, SMC4, SMPD4, SMPDL3B, SMS, SNRPD2, SNRPD3, SNRPE, SNTB1, SNTB2, SNX27, SORBS1, SORBS2, SPAST, SPATS2L, SPECC1, SPTBN1, SPTBN2, SPTLC1, SREK1IP1, SRGAP2, SRPRB, SRRM1, SRSF7, SSB, SSBP1, SSH1, SSH2, SSR4, STOM, STOML2, STRAP, STRIP1, STRN, STRN3, STRN4, STXBP3, SUPT16H, SURF4, SVIL, SYNCRIP, TAB2, TAGLN2, TAGLN3, TAOK1, TAX1BP1, TCIRG1, TCP1, TECR, TELO2, TES, TFB2M, TFRC, THRAP3, THY1, TIMM50, TMEM43, TMEM59, TMOD2, TMPO, TNKS, TNKS2, TNPO1, TOP2A, TPR, TRAF2, TRAF4, TRIM21, TRIM22, TRIM27, TRIM28, TRIM71, TRIOBP, TRIP12, TSLIG3A, TSLIG3B, TUBB, TUFM, TWF1, TWF2, TXN, U2AF2, UBAC2, UBAP2L, UBR3, UBR4, UBXN1, UGP2, UNC45A, UPF1, UQCRC2, USP7, UTRN, VANGL2, VAPA, VAPB, VASP, VAT1, VIL1, VILL, VRTN, VTA1, WASF2, WDFY1, WDHD1, WDR26, WWP2, XPO1, XPOT, XPR1, XRCC5, XRCC6, XRN2, YAE1, YAP1, YBX1, YES1, YWHAG, YWHAH, YWHAQ, YWHAZ, ZC3HAV1, ZCCHC3, ZNF281, ZNRD2, ZW10, ZYX
